Paper: PMC7858626
Source: Rummagene, which extracts columns of genes from supplementary tables. Genes are given as human symbols even where the study used another organism, and not in the table's order.

Column: 41598_2021_82598_MOESM2_ESM.docx-0-Gene_name
Caption: uninfected cattle were 9.95 mg/mL and 9.92 mg/mL, respectively (p > 0.05) (Supplementary Fig. **1**)  Supplementary Information
Genes (29): ACTR1B, ARF4, ACE2, A1BG, ARHGEF1, C5, AGT, CCS, ATP6V1E1, CPTP, CASP7, CLDN8, APOH, CNBP, CRK, ACAP2, ATP6V1D, CD44, CASP3, DCPH1, CHMP7, ASL, ACACB, AUP1, CSNK1G3, AHNAK2, CRTAC1, AP1B1, ARPC1A

Column: 41598_2021_82598_MOESM2_ESM.docx-1-Gene_name
Caption: uninfected cattle were 9.95 mg/mL and 9.92 mg/mL, respectively (p > 0.05) (Supplementary Fig. **1**)  Supplementary Information
Genes (25): GNAI2, FADD, GFRA2, HRH1, GPA33, LAMP1, FUCA1, DNAJB4, FARSA, KRT18, GNA11, FLNA, GAA, EIF1AX, DOCK1, CUL5, GLUL, DDT, CXCL3, EIPR1, CZIB, EIF3L, CTBP1, HDAC10, EIF3F

Column: 41598_2021_82598_MOESM2_ESM.docx-2-Gene_name
Caption: uninfected cattle were 9.95 mg/mL and 9.92 mg/mL, respectively (p > 0.05) (Supplementary Fig. **1**)  Supplementary Information
Genes (29): PCDHGC3, P2RY2, PGRMC2, RAC3, PFDN4, PPP1R2, NAGLU, MYH1, PPA2, MYH2, RHOQ, RAP1A, NME2, MIEN1, RHOC, LRATD2, PRSS23, LPIN1, PIP5K1B, PPP1R16A, RELA, RENBP, LRRC47, PPFIA1, PGM2L1, MTHFR, MAN2B1, PFKM, RPL14

Column: 41598_2021_82598_MOESM2_ESM.docx-3-Gene_name
Caption: uninfected cattle were 9.95 mg/mL and 9.92 mg/mL, respectively (p > 0.05) (Supplementary Fig. **1**)  Supplementary Information
Genes (27): TMED2, TPM3, VAPB, SCFD1, ZDHHC14, WIPI1, SVIP, SLC31A1, SPTBN2, TPPP3, TACR1, VAV2, SCAMP1, TMEM106B, ZC3HAV1, RPL34, SNX12, SH3BP5, SERPINB10, TRAPPC11, SLC8A1, ZG16B, ZDHHC9, VAMP1, TUBB1, SSH3, RPL7A

Column: 41598_2021_Article_82598.nxml--Gene_name
Caption: in milk sEV from both BLV-infected and uninfected cattle (Table 2). A total of 1**3**  The candidates for differentially expressed proteins in milk sEV from BLV-infected cattleCNTFRHRH1DDAH1KRT1TUBB1ERAP2KRT18MARCH8PRORSD1EDF1APOECYBRD1PDCD6SEMA7ATC2NPLS3MMP2ITGA6ELANECSF2RBVNN1MYOFLOC100337076CD48RALGAPA2TGFB2
Genes (24): APOE, PDCD6, KRT1, TGFB2, ITGA6, TC2N, PLS3, ELANE, DDAH1, MMP2, CD48, KRT18, CSF2RB, CNTFR, EDF1, MYOF, CYBRD1, TUBB1, HRH1, ERAP2, RALGAPA2, MARCHF8, SEMA7A, VNN1
